Paper: PMC11186191
Source: Rummagene, which extracts columns of genes from supplementary tables. Genes are given as human symbols even where the study used another organism, and not in the table's order.

Column: 12977_2024_Article_645.nxml-Table_1-Symbol
Genes (55): ABLIM1, ACTN1, ATXN2, BCL7B, CBLL1, CDC42BPB, CHTOP, CYFIP1, EIF4G2, FAM120A, FOXP1, HNRNPH3, IGF2BP3, ING2, IQGAP1, KDM2A, KLC1, KLC2, LEO1, MAP2, MAPRE2, MED26, NDUFA9, OGT, ORC5, PDCD11, PDLIM5, PLOD2, POLR2B, PPIB, PRPF40A, PTBP1, RAD21, RBM33, RFC1, RFC5, SAFB, SAFB2, SCAF8, SEPTIN7, SERBP1, SLC25A3, SMAD2, SMC1A, SMC4, SURF4, THOC3, TJP1, TPM1, TPM3, TRA2B, TRIP12, U2AF1, ZEB1, ZFC3H1

Column: 12977_2024_Article_645.nxml-Table_2-Symbol
Genes (183): ABCF1, ABLIM1, ACTN4, AFG3L2, AHNAK, ALYREF, ANKRD17, ATAD3B, BAG2, BAZ1A, BAZ1B, BSG, BUB3, BYSL, C1QBP, CCAR2, CCDC86, CCT4, CCT5, CCT6A, CCT7, CCT8, CDC5L, CDK12, CHLSN, CHTOP, CLTC, CORO1C, CTNNB1, DAP3, DDX20, DDX24, DDX27, DDX31, DDX46, DDX47, DHX30, DIMT1, DKC1, DNAJA3, DNMT1, EEF1B2, EIF2S1, ELAVL1, EXOSC2, EXOSC4, FAM120A, FAU, FBL, FIP1L1, FXR1, G3BP2, GAPDH, GLYR1, GPATCH4, GRSF1, GRWD1, GTF3C2, H1-1, H1-10, H1-4, H2BC18, HNRNPDL, HNRNPH3, HNRNPM, HNRNPR, HNRNPUL1, HNRNPUL2, HP1BP3, IARS1, IGF2BP1, IGF2BP3, ILF2, ILF3, INIP, INTS9, ITPR1, KIF23, KIF4A, KLC2, KRT16, KRT19, KRT2, LARP4, LARP7, LSM12, MAP4, MAPK1, MBD2, MED26, MEPCE, MKI67, MOV10, MRPL10, MRPL53, MRPS14, MRPS22, MRPS23, MRPS27, MRPS31, MRPS34, MRPS9, MTDH, NAT10, NOC4L, NOP16, NOP2, NUFIP2, PABPN1, PAXBP1, PBRM1, PCBP1, PDCD11, PES1, PLRG1, POLR1G, PPIH, PRPF3, PRPF4, PRRC2B, PRRC2C, PSMC3, PTBP1, PTCD3, PUM1, PURA, RBM10, RBM14, RBM26, RBM7, RCC1, RFC1, RFC5, RNF213, RPL15, RPL37A, RPL5, RPS24, RPS28, RRP9, RSBN1L, RSL1D1, SDF2L1, SEC24B, SERBP1, SLC25A11, SLC25A3, SLC25A4, SMARCA4, SMARCC2, SMC4, SMN2, SNRPA, SNRPD2, SPIN1, SPOUT1, SPTAN1, SRP9, SRPK1, SRSF3, SRSF7, STRBP, SUPT16H, TAB1, TCP1, TMPO, TOP1, TPM1, TPM3, TRA2B, TRIP12, TRRAP, TUBB6, U2AF1, UBAP2L, UPF1, UTP20, WDR3, WDR5, WDR82, XRN1, ZC3H4, ZC3HAV1

Column: 12977_2024_645_MOESM1_ESM.xlsx-RSV_Gag_Summary-Gene_Name
Genes (110): ARID4A, ARL8B, ASCC1, ASCC2, ATP1A1, ATP5PD, ATXN1L, BCAT1, BCL7A, BCL7B, C1D, CAMK2D, CANX, CAPZB, CCNK, CEP170, CLPTM1L, CNOT11, CNOT7, CRTAP, CSE1L, CYFIP1, DCAF7, DNAJC9, EIF4E, EXOSC1, FDPS, GBF1, HIP1, HSPA12A, IDH1, IGF2BP3, ING2, INTS3, IPO5, KCTD10, KIF5B, KLC4, LANCL2, LMO7, LRRC4C, LUC7L3, MAP2, MBD3, MED22, MED24, MED30, MGST1, MSMO1, MTHFD1L, MTMR1, MYCBP, MYL3, NDUFA5, NDUFA9, NDUFB3, NDUFB9, NDUFS2, NDUFS4, NDUFS8, NOB1, NPEPL1, NRK, NT5C2, OGT, OSBPL6, P4HA1, PDLIM7, PFDN2, PLOD2, PPP1R9B, PRKAG2, PRKCI, PRPF40A, PRPF8, PTPN1, RANBP10, RPL10A, RPL23, RPRD1B, RPS25, SACM1L, SAFB, SCARF2, SCFD1, SF3A3, SLC25A3, SMARCD1, SNRNP200, SNRNP40, SSBP1, STRN3, STT3B, SUGP1, SURF4, TDRD15, THBD, TMED10, TPM3, TSR1, U2AF1, UCHL5, USP46, VPS26A, WASHC4, WDR26, WTAP, XPO1, ZBTB10, ZMYND8

Column: 12977_2024_645_MOESM2_ESM.xlsx-RSV_Gag_Dataset_2-DAVID_Names
Genes (212): AAAS, ABLIM1, ACTN1, AEN, AHCTF1, AQR, ATP5F1D, ATP5PD, ATXN2, BAP1, BICRA, C17orf75, CABIN1, CACTIN, CALM3, CAPZA1, CBLL1, CDC42BPA, CDC42BPB, CDK13, CDK19, CHD3, CHD7, CHD9, CHRAC1, CHTOP, CIRBP, CLASP1, CLIP2, CNN2, COL6A2, COXFA4, CP, CSRP1, CTCF, CTTN, CUX1, DBN1, DDB1, DHX29, DLG5, DOCK1, DPYSL3, DYNC1I2, DYNLL2, EEF2, EIF2S2, EIF4A2, EIF4A3, EIF4G2, EIF5A2, EIF5B, ELMO2, ELOA, ENOX2, ETV6, EXOSC3, FAM120A, FANCD2, FAR1, FNDC3A, FOXK2, FOXP1, FUS, G3BP1, GLG1, GLIPR2, GTPBP4, HCFC2, HDLBP, HIRA, HK2, HMGXB4, HNRNPH1, HNRNPH3, HNRNPK, HOOK3, HSPA12A, IGF2BP3, IGFBP4, INTS14, INTS15, INTS5, IQGAP1, ISY1, JMJD1C, JUN, KANSL1, KANSL3, KDM2A, KIF1B, KIFC1, KLC1, KLC2, KRR1, KTN1, LANCL2, LEF1, LEO1, LRWD1, MACF1, MAGOH, MAP3K7, MAP4K4, MAP7D3, MAPRE1, MAPRE2, MCM3, MCM3AP, MCRS1, MED13L, MED26, MED6, MIER1, MTA1, MYH9, NCAPD3, NCKAP1, NDUFS1, NF1, NOC2L, NOL10, NOL6, NONO, NPEPL1, NSA2, NUP37, NUP85, OGT, ORC5, OSBPL9, PDCD11, PDLIM5, PDLIM7, PDS5B, PHF10, PKM, PLEKHA5, PLK1, POLR2B, PPIB, PPP1CB, PPP1CC, PPP1R10, PRPF39, PTBP1, RAD21, RAD50, RANBP2, RBM19, RBM33, RECQL, RFC1, RFC5, RPL10L, RPL27, RPS29, RRP1B, RRP7A, SAFB2, SAP30, SAP30BP, SCAF8, SCARF2, SEPTIN7, SERBP1, SKA1, SLTM, SMAD2, SMC1A, SMC2, SMC4, SMG1, SMNDC1, SP3, SRSF11, SRSF2, SSBP1, SUMO1, SUN2, TAF13, TAF2, TAF7, TAF8, TBL3, TCF20, TCF3, THAP11, THAP12, THOC3, TJP1, TLE3, TMEM33, TOP3B, TPM1, TRA2B, TRIP12, TSSC4, TTF2, TUBA1A, U2AF1, USP39, UTP6, YARS2, ZCCHC8, ZEB1, ZFC3H1, ZFR2, ZFX, ZNF326, ZNF384, ZNF407

Column: 12977_2024_645_MOESM2_ESM.xlsx-RSV_Gag_Dataset_2-Gene_names_red_is_human_homolog_-_removed_from_uniprot
Genes (189): AAAS, ABLIM1, ACTN1, AEN, AHCTF1, AQR, ATP5F1D, ATP5PD, ATXN2, BAP1, CABIN1, CACTIN, CAPZA1, CBLL1, CDC42BPA, CDC42BPB, CDK13, CDK19, CHD7, CHD9, CHRAC1, CHTOP, CLASP1, CLIP2, CNN2, COL6A2, COXFA4, CP, CSRP1, CTCF, CTTN, CUX1, DBN1, DDB1, DHX29, DLG5, DOCK1, DPYSL3, DYNC1I2, DYNLL2, EEF2, EIF2S2, EIF4A2, EIF4A3, EIF5A2, EIF5B, ELMO2, ELOA, ENOX2, ETV6, EXOSC3, FANCD2, FAR1, FOXK2, FOXP1, FUS, G3BP1, GLG1, GLIPR2, GTPBP4, HCFC2, HDLBP, HIRA, HK2, HMGXB4, HNRNPH1, HNRNPH3, HOOK3, HSPA12A, IGF2BP3, IGFBP4, INTS5, ISY1, JMJD1C, JUN, KANSL1, KANSL3, KDM2A, KIF1B, KIFC1, KLC1, KRR1, KTN1, LANCL2, LEF1, LEO1, LRWD1, MACF1, MAGOH, MAP3K7, MAP4K4, MAP7D3, MAPRE1, MAPRE2, MCM3, MCM3AP, MCRS1, MED13L, MED26, MED6, MIER1, MTA1, MYH9, NCAPD3, NCKAP1, NDUFS1, NOC2L, NOL10, NOL6, NONO, NPEPL1, NSA2, NUP37, NUP85, OGT, ORC5, OSBPL9, PDCD11, PDLIM5, PDLIM7, PDS5B, PLEKHA5, PLK1, POLR2B, PPIB, PPP1CB, PPP1CC, PRPF39, PTBP1, RAD21, RAD50, RBM19, RECQL, RFC1, RFC5, RPL10L, RPL27, RPS29, RRP1B, RRP7A, SAFB2, SAP30, SAP30BP, SCAF8, SCARF2, SEPTIN2, SEPTIN7, SERBP1, SKA1, SLTM, SMC1A, SMC2, SMC4, SMG1, SMNDC1, SRSF11, SRSF2, SSBP1, SUMO1, SUN2, TAF13, TAF2, TAF7, TAF8, TBL3, TCF20, TCF3, THAP11, THAP12, THOC3, TJP1, TLE3, TMEM33, TOP3B, TPM1, TRA2B, TRIP12, TSSC4, TTF2, U2AF1, UTP6, YARS2, ZCCHC8, ZEB1, ZFC3H1, ZFX, ZNF326, ZNF384, ZNF407

Column: 12977_2024_645_MOESM3_ESM.xlsx-HIV_Gag_Summary-Gene_Name
Genes (283): AAR2, ABCD3, ABCF1, ABCF3, ACLY, ACOT9, ACTN4, ACTR1A, ADGRE5, ADSL, AFG3L2, AHNAK, AHNAK2, ANKRD17, AP2M1, ARID4B, ASPH, ATAD3B, ATXN2, BAG2, BAZ1B, BCL7B, BCL7C, BRMS1, BTAF1, BUB3, C1QBP, CARS2, CAVIN1, CBLL1, CCAR2, CCDC85C, CCT4, CCT6A, CCT7, CCT8, CDC42BPB, CDC5L, CDK11B, CDK12, CDKN2A, CIC, CIT, CLU, CLUH, CNOT6L, CNOT9, COPE, COPG1, CORO1C, CPSF3, CPSF4, CREBBP, CSNK2A2, CSRP2, CTNNB1, CYFIP1, DAP3, DDX24, DDX27, DDX47, DHX40, DIMT1, DKC1, DNAJA3, DNM2, DNMT1, DYNLT1, ECPAS, EHD4, EIF2S1, EIF3F, EIF4G2, ELAVL1, ELOC, EMC2, ERC1, ERP44, ETF1, EXOSC2, EXOSC4, FAM120A, FANCI, FARP1, FBL, FOXP1, FXR1, G3BP2, GALNT1, GAPDH, GATAD2A, GLYR1, GNB4, GRWD1, GSE1, GTF2H1, GTF2H3, GTF2H4, HDAC3, HELLS, HNRNPDL, HNRNPH3, HNRNPM, HNRNPUL1, HNRNPUL2, HP1BP3, HSD17B11, HSPB1, HUWE1, IARS1, IGF2BP1, IGF2BP3, IGF2R, ILF3, INIP, INTS11, INTS13, INTS14, INTS9, ITPR1, KDM2A, KIF14, KIF4A, KLC2, LARP7, LEO1, LPL, LSM12, LSM3, MAP2, MAP4, MCM4, MDN1, MED13, MED15, MED21, MED9, MEPCE, MINK1, MKI67, MLEC, MOV10, MRPL10, MRPS14, MRPS22, MRPS23, MRPS27, MRPS31, MRPS34, MRPS9, MYL9, MYO1C, NARS1, NAT10, NCAPG2, NCKIPSD, NDUFS3, NHP2, NNT, NOC4L, NOP16, NOP2, NUFIP2, NUP188, NUP98, OGT, ORC5, OSTC, PABPN1, PBRM1, PBX1, PCBP1, PDLIM5, PEG10, PES1, PIGK, PIGS, PIP4K2A, PIP4K2C, PLOD2, PLRG1, POLDIP3, POLR1G, POLR2E, PPIB, PPIH, PPIP5K2, PPP1CA, PRPF3, PRPF38B, PRPF4, PRRC2B, PRRC2C, PSMC3, PSMD2, PSMD5, PTBP1, PTCD3, PTDSS1, PUF60, PUM1, PURA, PXDN, PYCR1, RAD21, RAVER2, RBM10, RBM26, RFC1, RHOA, RING1, RIOX2, RNMT, RPL15, RPS27L, RSBN1L, SDF2L1, SEC13, SEC23A, SEC24B, SEPTIN10, SEPTIN7, SERBP1, SKIC2, SKIC8, SLC25A11, SLC25A13, SLC25A4, SMAD2, SMARCB1, SMARCC2, SMC1A, SMC4, SMN2, SNRPA, SNRPD2, SNTB2, SQSTM1, SRP9, SRRM1, SRSF3, SRSF7, STT3A, SURF4, SYMPK, TAB1, TCP1, TFRC, TGFB1I1, TGFBI, TGM2, THOC3, TIMM13, TMCO1, TMEM245, TMPO, TOP1, TPM1, TPM3, TPX2, TRAM1, TRIM33, TRIO, TRIP12, TRIP4, TRRAP, TSLIG3A, TSLIG3B, TUBB6, U2AF1, UBAP2L, UQCRQ, UTP20, VDAC1, VDAC2, VPS33A, WASHC4, WDR11, WDR3, WDR5, XRN1, ZC3H4, ZC3HAV1

Column: 12977_2024_645_MOESM4_ESM.xlsx-HIV_Gag_Dataset_2-DAVID_names
Genes (189): ABLIM1, ACTN1, ALYREF, ARHGAP17, ARHGEF7, ASH2L, BAZ1A, BSG, BYSL, C6orf58, CALM2, CARS2, CCDC86, CCT5, CCT8, CD44, CENPF, CEPT1, CGGBP1, CHLSN, CHTOP, CIT, CLP1, CLTC, CMTR1, CPSF7, CTSG, CUL4A, DDX20, DDX24, DDX31, DDX46, DHX30, DHX34, DHX40, DIAPH3, DMBT1, DNAJC8, DNMT1, DPF2, EEF1B2, EHMT2, EIF2S1, ERC1, ERGIC1, FAU, FIP1L1, FXR1, GCC2, GPATCH4, GPX8, GRSF1, GTF3C2, H1-1, H1-10, H1-4, H2BC18, H3C15, HMG20B, HNRNPM, HNRNPR, HNRNPUL2, HSPB1, ILF2, ILK, IMP3, ING2, INO80, INTS13, IQGAP1, KIF14, KIF23, KLC1, KRT16, KRT19, KRT2, LARP4, MAPK1, MAPRE2, MBD2, MDN1, MECP2, MED13, MED23, MED26, MED28, MEIS2, MID1, MIDEAS, MKI67, MLLT3, MRPL10, MRPL53, MRPS34, MTDH, NCAPG2, NCOA5, NCOR1, NDUFA9, NDUFB10, NFYA, NGDN, NHERF2, NUFIP2, NUP210, ORC3, ORC5, PALLD, PAXBP1, PCF11, PDCD11, PIP4K2A, POLR2B, PPP1CA, PRKAR2A, PRPF40A, PYCR2, RAD18, RBM14, RBM33, RBM7, RCC1, RDX, RFC5, RHOA, RIF1, RNF213, RNMT, RPL37A, RPL5, RPS24, RPS28, RRP9, RSL1D1, RSRC2, SAFB, SAFB2, SCAF8, SEC13, SENP3, SEPTIN7, SERBP1, SETD1A, SETD2, SLC25A13, SLC25A3, SLC39A14, SMAD5, SMARCA4, SMARCD2, SMARCD3, SMC1A, SMC4, SMG9, SPATS2L, SPIN1, SPOUT1, SPTAN1, SRPK1, SRSF12, STIM1, STRBP, SUDS3, SUPT16H, SUZ12, TARDBP, TEX10, TJP1, TMPO, TPM2, TPM3, TRA2B, TRAP1, TRIP4, TRPS1, TSLIG3A, UBE2I, UPF1, URB1, URB2, USP36, VKORC1, WDR82, XRN1, ZBTB7B, ZEB1, ZFC3H1, ZG16B, ZNF24

Column: 12977_2024_645_MOESM4_ESM.xlsx-HIV_Gag_Dataset_2-Gene_names
Genes (186): ABLIM1, ACTN1, ALYREF, ARHGAP17, ARHGEF7, ASH2L, BAZ1A, BSG, BYSL, C6orf58, CALM2, CARS2, CCDC86, CCT5, CCT8, CD44, CENPF, CEPT1, CGGBP1, CHLSN, CHTOP, CIT, CLP1, CLTC, CMTR1, CPSF7, CTSG, CUL4A, DDX20, DDX24, DDX31, DDX46, DHX30, DHX34, DHX40, DIAPH3, DMBT1, DNAJC8, DNMT1, DPF2, EEF1B2, EHMT2, EIF2S1, ERC1, ERGIC1, FAU, FXR1, GCC2, GPATCH4, GPX8, GRSF1, GTF3C2, H1-1, H1-10, H1-4, H2BC18, H3C15, HMG20B, HNRNPM, HNRNPR, HNRNPUL2, HSPB1, ILF2, IMP3, ING2, INO80, INTS13, IQGAP1, KIF14, KIF23, KLC1, KRT16, KRT19, KRT2, LARP4, MAPK1, MAPRE2, MBD2, MDN1, MECP2, MED13, MED23, MED26, MED28, MEIS2, MID1, MIDEAS, MKI67, MLLT3, MRPL10, MRPL53, MRPS34, MTDH, NCAPG2, NCOA5, NCOR1, NDUFA9, NDUFB10, NFYA, NGDN, NHERF2, NUFIP2, NUP210, ORC3, ORC5, PALLD, PAXBP1, PCF11, PDCD11, PIP4K2A, POLR2B, PPP1CA, PRKAR2A, PRPF40A, PYCR2, RAD18, RBM14, RBM33, RBM7, RCC1, RDX, RFC5, RHOA, RIF1, RNF213, RNMT, RPL37A, RPL5, RPS24, RPS28, RRP9, RSL1D1, RSRC2, SAFB, SCAF8, SEC13, SENP3, SEPTIN7, SERBP1, SETD1A, SETD2, SLC25A13, SLC25A3, SLC39A14, SMAD5, SMARCA4, SMARCD2, SMARCD3, SMC1A, SMC4, SMG9, SPATS2L, SPIN1, SPOUT1, SPTAN1, SRPK1, SRSF12, STIM1, STRBP, SUDS3, SUPT16H, SUZ12, TARDBP, TEX10, TJP1, TMPO, TPM2, TPM3, TRA2B, TRAP1, TRIP4, TRPS1, TSLIG3A, UBE2I, UPF1, URB1, URB2, USP36, VKORC1, WDR82, XRN1, ZBTB7B, ZEB1, ZFC3H1, ZG16B, ZNF24

Column: 12977_2024_645_MOESM10_ESM.docx-0-Symbol; 12977_2024_645_MOESM15_ESM.docx-0-Symbol
Genes (51): ARID4A, ATXN1L, CCNK, CDK13, CHD7, CHTOP, CNOT7, CTCF, CUX1, EIF4A3, ETV6, FOXK2, FOXP1, HCFC2, HNRNPK, INTS3, INTS5, JUN, LEF1, LEO1, MAGOH, MBD3, MED24, MED26, MED30, MED6, NOC2L, OGT, PLK1, POLR2B, RAD21, RFC1, RPRD1B, SAFB, SAP30, SMAD2, SP3, SRSF11, STRN3, TAF13, TAF2, TAF7, TAF8, TCF20, TCF3, THOC3, TTF2, U2AF1, XPO1, ZEB1, ZMYND8

Column: 12977_2024_645_MOESM11_ESM.docx-0-Symbol; 12977_2024_645_MOESM16_ESM.docx-0-Symbol
Genes (32): AQR, CACTIN, CDK13, EIF4A3, FUS, HNRNPH1, HNRNPH3, HNRNPK, ISY1, LUC7L3, MAGOH, NONO, POLR2B, PRPF39, PRPF40A, PRPF8, PTBP1, SCAF8, SF3A3, SMNDC1, SNRNP200, SNRNP40, SRSF11, SRSF2, THOC3, TRA2B, TTF2, U2AF1, USP39, WTAP, ZCCHC8, ZNF326

Column: 12977_2024_645_MOESM12_ESM.docx-0-Symbol; 12977_2024_645_MOESM17_ESM.docx-0-Symbol
Genes (81): ALYREF, ARID4A, ASH2L, BRMS1, C1QBP, CDK12, CDKN2A, CGGBP1, CHTOP, CIC, CLP1, CPSF3, CPSF7, CREBBP, CTNNB1, DDX20, DNAJA3, DNMT1, EHMT2, FIP1L1, FOXP1, GATAD2A, GTF2H1, GTF2H3, GTF2H4, H1-4, H3C15, HDAC3, ILK, INO80, INTS9, LEO1, MBD2, MECP2, MED13, MED15, MED21, MED23, MED26, MEIS2, MTDH, NCOR1, NFYA, OGT, PABPN1, PAXBP1, PBX1, PCBP1, PCF11, POLDIP3, POLR2B, POLR2E, PSMC3, RAD21, RBM10, RBM14, RFC1, RNMT, SAFB, SETD2, SKIC8, SMAD2, SMAD5, SMARCA4, SMARCB1, SMARCC2, SQSTM1, SRRM1, SUDS3, SUPT16H, SUZ12, TARDBP, TGFB1I1, THOC3, TRIM33, TRPS1, U2AF1, UBE2I, WDR5, ZBTB7B, ZEB1

Column: 12977_2024_645_MOESM13_ESM.docx-0-Symbol; 12977_2024_645_MOESM18_ESM.docx-0-Symbol
Genes (49): ALYREF, C1QBP, CCAR2, CDC5L, CDK12, CLP1, CPSF3, CPSF4, CPSF7, DDX20, DDX46, DDX47, DNAJC8, FIP1L1, HNRNPH3, HNRNPM, HNRNPR, HNRNPUL1, LSM3, PABPN1, PCBP1, PCF11, PLRG1, POLR2B, POLR2E, PPIH, PRPF3, PRPF38B, PRPF4, PRPF40A, PTBP1, PUF60, RAVER2, RBM10, RBM7, SCAF8, SMN2, SNRPA, SNRPD2, SRPK1, SRRM1, SRSF12, SRSF3, SRSF7, TARDBP, THOC3, TRA2B, TSLIG3B, U2AF1
